Source: Rummagene, which extracts columns of genes from supplementary tables. Genes are given as human symbols even where the study used another organism, and not in the table's order.

Genes (12): MET, NNMT, TRIM3, THBS1, UBR2, CD274, HSPA5, HMGB1, CLIC1, RPS3, GKN1, PKM
Column: 11658_2024_Article_676.nxml-Table_1-Proteins

Genes (6): NNMT, CD44, ERBB2, CD14, CD274, FZD10
Column: 11658_2024_Article_676.nxml-Table_2-Protein

Paper: PMC11667977
